Paper: PMC5517040 (part 22 of 40)
Gene lists read by software from the paper's tables and supplementary files (Rummagene). Names were converted to human gene symbols, whatever the organism studied; row order is not kept.

Column: pcbi.1005633.s012.xlsx-Table_S10-Unnamed_15
Caption: There are 82 stage III samples (Table 1), from which 82 sDNBs were identified (**S10 Table**)  The genes of sDNB of every sample in stage III for THCA.(XLSX)  Click here for additional data file
Genes (69): BCAN, SLC6A20, FAM178B, RNF183, PTGER1, IGSF1, TNNT3, SLAMF9, CD1A, PPEF1, CDK5RAP2, AZU1, CAMK2N1, DMBX1, QSOX1, ACSM3, CORIN, DUSP9, SYNPR, CRCT1, PLA2G12B, BRSK1, BMPER, NPW, KLK3, NT5C1A, HS3ST6, CCKAR, PCDHA6, NECTIN4, PLA2G10, F12, PSG3, PDE1C, CXCL5, PDCL2, KRT19, GLP1R, TGFBR1, HS3ST4, KLK11, EPHX3, REN, RETN, TMEM132D, CELF4, NEU1, CGB5, CRLF2, MATN3, GABRA6, PSG6, BRINP2, CSMD1, SPINT1, LPAR5, ARSL, ULBP2, GRIK3, HGFAC, SLCO1B3-SLCO1B7, WNK3, PRMT8, GRM4, ANXA8L1, PSG5, RAET1G, TENM1, COL13A1

Column: pcbi.1005633.s012.xlsx-Table_S10-Unnamed_16
Caption: There are 82 stage III samples (Table 1), from which 82 sDNBs were identified (**S10 Table**)  The genes of sDNB of every sample in stage III for THCA.(XLSX)  Click here for additional data file
Genes (72): COL2A1, MPZL2, EPHA10, ST8SIA5, LGR5, CYP2W1, APCDD1L, PLA2G12B, ARHGAP36, PENK, FAXC, CNPY1, CA7, PXDN, KLK10, MET, EVA1A, CDH13, COMP, RXRG, CST2, ASB5, MMP13, SHROOM4, HPGD, TENM1, FAP, PIWIL1, SRCIN1, CST4, DTX4, IL17RD, RHBDL1, IBSP, ZCCHC12, OLAH, SLC7A13, OR5A1, TESC, UGT3A2, IFNE, SLIT1, ABCC11, LDHAL6A, ATP6V0A4, TMEM59L, PNP, PRR35, DMKN, AQP6, SLC18A3, GDF15, BNC1, GOLT1A, GHSR, TGFA, GABBR2, WNT3A, KRT79, FRMD5, RTL4, NLRP10, NTRK3, ARMCX3, SIGLEC6, LRRC39, KRT5, PPP2R2C, FUT3, CBLN1, PRR32, SLC9A5

Column: pcbi.1005633.s012.xlsx-Table_S10-Unnamed_17
Caption: There are 82 stage III samples (Table 1), from which 82 sDNBs were identified (**S10 Table**)  The genes of sDNB of every sample in stage III for THCA.(XLSX)  Click here for additional data file
Genes (73): CCL24, ENPP3, SDK1, GRB7, COL11A1, RAET1E, CATSPER1, IL36RN, FUT9, FAM178B, CSMD1, GRIN3B, BCHE, ADGRF4, MUC21, MMP10, SH3GL3, COL13A1, GJB2, COMP, ETV4, ALDH3B1, GPR143, SFTPA1, GSTA1, LINGO1, TMEM100, TAFA2, CASTOR2, CCKAR, KLHDC8A, SLC35F1, CTHRC1, TMEM132D, TENM1, LCE2D, GRIN2A, BNC1, CITED1, LGALS13, KRT76, RAET1G, NGEF, PSG3, ZPLD1, DHDH, RNF183, GRHL3, KLK11, MAP7D2, KLK6, GRM5, LRRN4, EGFL6, FIMP1, TMEM252, HRG, CRLF1, MYL11, CST5, PPEF1, FABP6, ARHGAP36, IGSF1, DRAXIN, RFLNA, PRSS1, KRT16, ECM1, GSDMA, TPD52L1, SOX10, THRSP

Column: pcbi.1005633.s012.xlsx-Table_S10-Unnamed_18
Caption: There are 82 stage III samples (Table 1), from which 82 sDNBs were identified (**S10 Table**)  The genes of sDNB of every sample in stage III for THCA.(XLSX)  Click here for additional data file
Genes (72): GRM4, CXCL17, LAMB3, AZU1, MED13, TINCR, TFAP2A, TENM1, MUC4, ATRNL1, RET, GABRD, GABRA6, NT5C1A, IGSF1, C8B, CLEC3A, GABRB2, LGR5, CITED1, OR7A5, SPINK6, HOXD10, GREB1, PLA2G12B, MRGPRX2, WFDC10B, LCN2, SPINK7, MSMB, PLCD3, PRSS12, VSTM1, ZNF560, CBLN1, PADI1, SPINK1, PSG3, MMP12, TMEM130, TGFA, TAFA2, PRAC1, CEACAM8, INSM2, DRAXIN, MYL4, PLA2G10, GALE, CYP2W1, IBSP, ALK, HCN4, SERPINB3, PCSK2, TMEM132D, CC2D2B, MTUS2, KLK11, KCNK15, PSG1, NGEF, CELF4, CYSRT1, SPOCK1, KRT19, GLRA1, SLC6A1, SHISA6, NRXN3, ZCCHC12, GPX2

Column: pcbi.1005633.s012.xlsx-Table_S10-Unnamed_19
Caption: There are 82 stage III samples (Table 1), from which 82 sDNBs were identified (**S10 Table**)  The genes of sDNB of every sample in stage III for THCA.(XLSX)  Click here for additional data file
Genes (75): CAMK2N1, SEZ6L2, TRIB3, CYP2W1, GALE, PCSK1N, QSOX1, ABCA12, CD55, IFNE, CBLN1, C11orf86, PPP1R3G, FUT2, RETN, CST5, SLC28A2, CHST6, MMP1, SLC18A3, FIMP1, MCEMP1, TAFA2, CRCT1, PIANP, TENM1, AGR2, DIRAS1, PRSS3, NALF1, CRLF2, IBSP, LCN2, DRAXIN, HAPLN1, COL11A1, FOXA1, PLA2G10, MYBPHL, PLPPR1, SYT1, PRMT8, TNFSF18, HPCAL4, CARNS1, COL13A1, SLC6A8, NOX5, CRABP2, ALDH3B2, SAA4, ZCCHC12, PRR15, CGB5, CCDC33, ARMCX3, XDH, GRM4, TAGLN3, PLCD1, ETNK2, LGALS13, ALK, KCP, NMU, SEC14L5, C2orf81, KLHDC8A, MYH13, LPAR5, GABRG3, KCNA7, MUC21, GALNT7, ACOT12

Column: pcbi.1005633.s012.xlsx-Table_S10-Unnamed_20
Caption: There are 82 stage III samples (Table 1), from which 82 sDNBs were identified (**S10 Table**)  The genes of sDNB of every sample in stage III for THCA.(XLSX)  Click here for additional data file
Genes (73): C8A, THRSP, RNASE11, SIM2, CYP26C1, KLK5, HS6ST2, GPR37, SCRT2, FSTL4, GOLT1A, REN, DCHS2, TRIM36, SLURP1, HHATL, LINGO1, SYTL5, DRAXIN, GPT, AHSG, RDH5, S100A5, KLK3, SHISA9, PLCB4, NELL2, CITED1, GALE, FNDC11, SLC18A3, KLK11, GLDN, SIX4, LCN2, ITGA3, CAPN8, SERPINB3, KRTAP13-1, SDK1, UBE2QL1, SFTPB, LCN6, NPTX2, IL36A, CATSPER1, MMP11, ALDH1A3, PCSK1N, ZPLD1, C2CD4A, PHYHIP, AKR1C2, DAW1, SLC35D3, PRSS3, UPK2, PHACTR3, CRLF2, ADTRP, HCN2, LCE1E, COL13A1, DMRT1, PLA2G12B, IBSP, CRCT1, KLK10, IGFL4, SEZ6L, IGSF1, MYBPHL, ARHGAP36

Column: pcbi.1005633.s012.xlsx-Table_S10-Unnamed_21
Caption: There are 82 stage III samples (Table 1), from which 82 sDNBs were identified (**S10 Table**)  The genes of sDNB of every sample in stage III for THCA.(XLSX)  Click here for additional data file
Genes (77): CST6, CAMK2N1, PCDHA6, SFTPA1, TENM1, FUT9, MRC1, SLC25A47, PLEKHN1, PIWIL1, RYR1, PECR, TSC22D1, IL11, PLXNA4, CXCL5, LAD1, MMP1, HAPLN1, PSG3, SLC24A2, KLK11, KRT16, EPHX3, SPINK7, ENTPD8, DEFB125, HRH1, CYP2W1, BNC1, QRFPR, IBSP, BRINP2, AQP5, SLC38A3, PTCHD4, CRYBG2, TESC, MMP3, PLA2G2E, C2CD4A, MDFI, DACH2, CHI3L1, SHC4, ACBD7, AMTN, TMEM100, SOHLH1, GALNT7, COMP, TINCR, GLDN, CPNE4, CATSPER1, MYF6, SHISA9, C8A, SLC7A4, ALX4, GDAP1L1, FOXI2, KCNQ2, RNASE11, POU4F2, CST1, SEZ6L2, MYH3, CCDC185, IL1RAPL2, PDZRN4, RAET1E, RAET1G, WNT7A, NGFR, PSG4, UPK2

Column: pcbi.1005633.s012.xlsx-Table_S10-Unnamed_22
Caption: There are 82 stage III samples (Table 1), from which 82 sDNBs were identified (**S10 Table**)  The genes of sDNB of every sample in stage III for THCA.(XLSX)  Click here for additional data file
Genes (74): TMEM79, DRAXIN, STRA6, KCP, PCDHAC2, CHI3L1, CSF2, ZIC4, GCGR, OR4A47, RETN, STAC, RBFOX1, DCBLD2, GGCT, CD164L2, C19orf33, UBE2QL1, SPOCK3, TRIM36, FSTL4, TMEM215, CRISP2, MFAP2, TPD52L1, ZCCHC12, KLK3, PLPPR5, AQP8, AZU1, PCSK1N, TMEM100, NT5C1A, KLK11, CHAT, TP53AIP1, ALK, KLHDC8A, MS4A15, MMP27, AHNAK2, PLA2G2E, HAPLN1, OAZ3, PSG6, IL31RA, MACROD2, ATP10B, IGSF1, PSG3, MGAT3, EPHA10, TRHR, CD1A, CC2D2B, GABRG3, CTNND2, ACOT12, ALDH3B1, TRIM63, ETV4, PLEKHN1, SLC35F3, B3GNT3, TESC, PSG9, ECM1, ARHGAP36, KLK10, LAD1, AMTN, CRYGD, TENM1, TAFA3

Column: pcbi.1005633.s012.xlsx-Table_S10-Unnamed_23
Caption: There are 82 stage III samples (Table 1), from which 82 sDNBs were identified (**S10 Table**)  The genes of sDNB of every sample in stage III for THCA.(XLSX)  Click here for additional data file
Genes (74): NELL2, OTX2, ZDHHC22, SLC35F1, TMEM132D, PCSK1N, LHX2, SDK1, CXCL17, LRATD1, ALDH3A1, ELFN2, CELF4, PDE5A, CST5, GDNF, TNNI2, IGSF1, HS3ST5, TNNI3, ADORA1, GABRA6, GABBR2, DTX4, TRHR, CHMP1B, ALDH3B2, MUC4, AZU1, SEZ6L2, CATSPER1, CAMK2N1, HAPLN1, SPAG11A, RTL4, SMOX, CHRDL2, COL10A1, GALE, NGEF, PDZK1IP1, FGFR3, NMU, KLK12, CRLF2, KLK10, PCDHA6, TAFA2, LCN2, GABRB2, AVIL, VSNL1, ARHGAP36, RIPPLY1, MSLN, HCN4, C1QL1, HES2, IBSP, BNC1, CBLN1, LCE1B, DHDH, FETUB, RNF183, ABCC11, JPH3, PLEKHN1, NLRP10, GABRD, SFTPB, PHACTR3, ABTB2, RXRG

Column: pcbi.1005633.s012.xlsx-Table_S10-Unnamed_24
Caption: There are 82 stage III samples (Table 1), from which 82 sDNBs were identified (**S10 Table**)  The genes of sDNB of every sample in stage III for THCA.(XLSX)  Click here for additional data file
Genes (68): PSG5, KLK10, OPCML, SFTPB, ZCCHC12, NT5C1A, OR4D10, INAVA, C6orf15, AGR2, DMBT1, GRIK3, GSTA1, CSF2, LCN6, MYH2, GRHL3, PRMT8, PLA2G10, NXN, HCN4, S100A2, HAPLN1, MANEAL, DHDH, KCP, CEACAM6, TESC, NAPSA, HOXC13, RNASE11, GALE, NGEF, PSG6, NYAP2, DMRT1, IBSP, GALNT12, RAPSN, EPYC, KRT15, FSTL4, FRMPD2, CXCL14, HORMAD2, NMU, ABCC12, CLEC18B, SRCIN1, PRSS3, CIMIP1, MACROD2, GRIA3, PDE4C, ALK, ESM1, MAPT, CASTOR2, GABRA6, TAFA2, TRHR, BRINP2, SERPINB4, ADORA1, MEPE, IGSF1, APOA2, SFTPA2

Column: pcbi.1005633.s012.xlsx-Table_S10-Unnamed_25
Caption: There are 82 stage III samples (Table 1), from which 82 sDNBs were identified (**S10 Table**)  The genes of sDNB of every sample in stage III for THCA.(XLSX)  Click here for additional data file
Genes (68): GABRA6, DNASE1L2, TINCR, CITED1, PRMT8, CHRNB4, LAD1, PLA2G10, SERPINA1, PLA2G2E, GGT6, RAET1G, EYA4, RNF183, MKX, KLHDC8A, ETV4, RNASE11, SPOCD1, CTAG2, CHL1, CAMK2A, FIMP1, TRPC7, C2CD4A, IL36A, PLPPR3, SPRR2D, TMEM130, NYAP2, CYP4B1, FRMD5, TMEM278, MUC21, PSD2, CC2D2B, PDCL2, PDZD7, IRX6, CRISP2, OR6C76, GABRD, ZMAT3, TGFA, KRT19, COL13A1, GRM4, PCDHGC5, CORIN, EPYC, ACBD7, ZNF560, XKR7, TRAPPC3L, CCNA1, LCE1B, ARHGAP36, TENM1, CATSPER1, KRT15, SPRR2A, LRRN4, NUDT11, FADS6, GJA10, PRR32, TM6SF2, TAFA2

Column: pcbi.1005633.s012.xlsx-Table_S10-Unnamed_26
Caption: There are 82 stage III samples (Table 1), from which 82 sDNBs were identified (**S10 Table**)  The genes of sDNB of every sample in stage III for THCA.(XLSX)  Click here for additional data file
Genes (72): LCN1, RASGRF1, NLRP10, KRT19, AVP, TINCR, CXCL17, SEMA3F, GABRG3, EVA1A, CC2D2B, SPRR2A, KCP, C4orf17, GOLT1A, LRATD1, EGFL6, DCHS2, SBSN, SPATA22, MYBPH, RBFOX1, SLC18A3, IL1RAPL2, PRSS1, PLA2G12B, PRR32, PIP, CSF2, MMP11, DMRT1, PLPPR3, KRT15, TMEM252, GLP1R, HS3ST6, SEC14L2, FAM43A, CATSPER1, PLA2G2E, COL13A1, GRM4, PNPLA5, REN, ITGB4, SERPINB3, INPP5F, AKR1C3, PTCHD4, CRLF1, SPOCD1, DMBT1, GABRA1, KISS1, FUT3, SMR3B, UMOD, CD164L2, MAPT, NPY, GALNT7, EPYC, DTX4, ATP2A1, NETO1, RAET1E, GLDN, STRA6, TMEM163, PLA2G3, LAD1, BIRC7

Column: pcbi.1005633.s012.xlsx-Table_S10-Unnamed_27
Caption: There are 82 stage III samples (Table 1), from which 82 sDNBs were identified (**S10 Table**)  The genes of sDNB of every sample in stage III for THCA.(XLSX)  Click here for additional data file
Genes (73): SLITRK4, NOX1, RXRG, SREBF1, ASPN, RET, ZNF560, ARHGAP36, NMU, RAET1G, SPINK1, MEGF11, SPINK6, SLC45A2, PPP1R3G, SCEL, SLIT1, MYH4, SH3GL3, KCNK16, NT5C1A, CREG2, CBLN4, CST5, MXRA8, GABRA6, SEZ6L2, CRLF2, SPRR3, SLC34A2, TMEM213, PHACTR3, COMP, GRM4, FUT9, ABCC12, ENTPD8, XKR7, SIGLEC15, MYLK2, CCR3, BIRC7, RFX8, PENK, ETNK2, THRSP, AZU1, IFNE, OR3A2, PRR15, C4orf17, TMT1B, SLC18A2, ATP10B, NLRP10, XDH, SPINT1, IGSF1, KLK3, CRYAA, PPY, IBSP, GOLT1A, PLPPR5, ZPLD1, CALML5, KRT6A, CXCL17, PLPP4, CAPN5, COL13A1, SPOCD1, SLC28A3

Column: pcbi.1005633.s012.xlsx-Table_S10-Unnamed_28
Caption: There are 82 stage III samples (Table 1), from which 82 sDNBs were identified (**S10 Table**)  The genes of sDNB of every sample in stage III for THCA.(XLSX)  Click here for additional data file
Genes (74): ROS1, FUT9, CATSPER1, KRT25, COL2A1, CAPN8, COL11A1, CLVS2, HAPLN1, CEACAM8, SOHLH1, BIRC7, CA10, CHAT, CYP4F8, KCP, DMRT1, MPZL2, REN, PPP1R3A, LMNTD1, MATN3, GALNT7, DNAJC5G, TYRO3, NOD1, IL36G, TMEM215, EDIL3, SLIT1, LEMD1, PHACTR3, SHISA6, CST5, KRT15, ECM1, DTX4, INSC, KLK3, RYR1, MYMK, MSMB, RNF183, TGFA, GOLT1A, PRMT8, SPRR3, SEMA3E, CBLN1, CLDN2, IGFL1, FIGNL2, UNC5CL, KLK11, OR51E1, NOTUM, SLC7A4, CITED1, PSG1, KRT79, LY6G6C, CYP1B1, LAMB3, SPINK7, PCSK1N, CRTAC1, NUDT11, MACROD2, PIWIL1, SHROOM4, DCHS2, ACP7, TMEM132D, MUC21

Column: pcbi.1005633.s012.xlsx-Table_S10-Unnamed_29
Caption: There are 82 stage III samples (Table 1), from which 82 sDNBs were identified (**S10 Table**)  The genes of sDNB of every sample in stage III for THCA.(XLSX)  Click here for additional data file
Genes (67): IFNA1, SLIT1, SLCO6A1, PYDC1, LAMB3, TRIB3, CBLN1, TMEM215, PLEKHS1, ENTPD1, TINCR, PCP4L1, QSOX1, CAMK2N1, KRT79, CGB5, GRM5, RIT1, FUT3, CDH22, GABRA6, PRMT8, FADS6, FRMD5, ETV4, BNC1, IBSP, EPYC, ZCCHC12, KLK5, KRT6A, LCN6, PSG6, FSTL4, DLL3, CITED1, FUT9, CRLF1, HOXC13, GALNT13, TGFBR1, ERN2, MATN3, COMP, RAET1G, CLDN2, RSPO1, KRTAP1-5, PLPP4, TP63, IGFALS, PRSS12, VSNL1, SPRR2D, MUC21, GRM4, C8B, KLK11, PLA2G2E, HPCAL4, WIF1, SPRR2E, MEIS3, RETN, MEGF10, ECEL1, PHYHIP

Column: pcbi.1005633.s012.xlsx-Table_S10-Unnamed_30
Caption: There are 82 stage III samples (Table 1), from which 82 sDNBs were identified (**S10 Table**)  The genes of sDNB of every sample in stage III for THCA.(XLSX)  Click here for additional data file
Genes (69): ULBP2, SLC6A20, CRLF2, CACNG4, GABRA6, CHST6, DGCR6, PLEKHN1, FAM178B, PLD3, PDE5A, NGEF, DAW1, PRMT8, NRCAM, KLK10, PDLIM4, REN, ALDH3B1, CYP26A1, C8B, PHYHIPL, DACH2, MGAT3, BTBD17, IGSF1, NYAP2, TGFA, ZCCHC12, KLHDC8A, KCP, SCEL, SLC6A14, ADGRF4, KRT75, CITED1, FNDC4, RNF183, CA12, SPINT1, IL17RD, MRC2, SPINK7, FUT9, CD200R1L, C11orf86, BNC1, NTM, COL11A1, CBR1, RIPPLY3, DEPDC1B, GRM4, FOXF2, ESM1, NMU, MMP8, NAPSA, TMEM132A, CATSPER1, GOLT1A, S100A5, FGFR3, MSMB, MMP14, XKR5, PLA2G12B, CD164L2, C8A

Column: pcbi.1005633.s012.xlsx-Table_S10-Unnamed_31
Caption: There are 82 stage III samples (Table 1), from which 82 sDNBs were identified (**S10 Table**)  The genes of sDNB of every sample in stage III for THCA.(XLSX)  Click here for additional data file
Genes (69): LRRC39, CFTR, CHI3L1, COL6A5, SYT1, CD1A, ETV4, KIAA1549L, AGR2, SLC35F1, PSG3, SLCO1B3-SLCO1B7, DMBT1, FUT3, NGEF, HAPLN1, PPP1R1C, GGCT, ELAVL2, CACNG7, COL10A1, PLA2G12B, C11orf86, PSG6, NOX5, SLIT1, CALML3, UNC5CL, ARHGAP36, VGLL1, IBSP, PLCD3, CLDN10, IFNA13, MGAT3, CRLF2, PPEF1, CATSPER1, PLEKHN1, MYBPH, LYNX1, C8A, REN, CST5, CCN6, PAQR5, SPACDR, GPR148, PCDHA2, DNASE1L2, FAXC, CKMT2, KLK10, BMP4, SFTPA1, ARMCX6, SACK1A, INF2, CHST6, ACBD7, PSG5, ZNF560, B3GAT1, DTX4, UGT3A2, IL37, LRRK2, OPCML, EVA1A

Column: pcbi.1005633.s012.xlsx-Table_S10-Unnamed_32
Caption: There are 82 stage III samples (Table 1), from which 82 sDNBs were identified (**S10 Table**)  The genes of sDNB of every sample in stage III for THCA.(XLSX)  Click here for additional data file
Genes (69): KRT6B, STRA6, LAMB3, FIGNL2, PKLR, C1orf115, PDLIM4, RFX8, TAS2R38, PLPPR1, REN, TCN1, CRLF2, WIF1, CORIN, HRK, BRINP2, PLEKHN1, UPK2, GLS2, DLX4, SPAG11B, SIGLEC6, ZNF560, NELL2, RAET1G, ALDH3B2, RASGRF1, GABBR2, PRMT8, CSMD1, KLHDC8A, CHI3L1, SYNPO2L, COL11A1, ADGRB3, ACBD7, NOX5, RFLNA, IFNE, KRT6A, ARHGAP36, GALNT7, LCN2, ACP7, CDH4, SYTL5, ZCCHC12, PDZK1IP1, GJD2, MGAT3, SLC6A14, NEFL, PLCD3, FUT9, TESC, RNASE12, CRABP2, DTX4, CEACAM6, KRT15, DRD1, NETO1, NTNG2, CDKN2A, TMEM100, ADORA1, CDH15, RNF183

Column: pcbi.1005633.s012.xlsx-Table_S10-Unnamed_33
Caption: There are 82 stage III samples (Table 1), from which 82 sDNBs were identified (**S10 Table**)  The genes of sDNB of every sample in stage III for THCA.(XLSX)  Click here for additional data file
Genes (70): EPHA10, FCN3, TMEM79, NLRP10, LY6G6C, SYNPR, JPH3, BCAN, SERPINA7, CBLN1, FETUB, HORMAD1, GOLT1A, TNFSF18, EGFL6, RXRG, PITX3, SPRR2D, MMP8, SRPX2, NMU, PCDHA6, RAET1E, CYP2W1, SIGLEC6, SAA2, HS3ST4, PLA2G2E, NT5C1A, TRIM54, SPOCD1, GLRA1, ZCCHC12, SPINK1, OPCML, AZU1, ITGA3, CACNA1G, IQSEC3, REN, KRT15, CC2D2B, LPL, CHRNB4, ENTPD1, LCE1C, NUDT11, SYT5, MMP13, CXCL17, IFNA1, C2CD4A, ARHGAP36, ZNF705A, ETNK2, RBFOX1, PCDHA1, KLK10, C11orf86, CSF2, TMEM100, TENM1, FAXC, AGR2, PRSS12, RETN, C1QL1, MANEAL, VSTM2L, EPYC

Column: pcbi.1005633.s012.xlsx-Table_S10-Unnamed_34
Caption: There are 82 stage III samples (Table 1), from which 82 sDNBs were identified (**S10 Table**)  The genes of sDNB of every sample in stage III for THCA.(XLSX)  Click here for additional data file
Genes (64): CPNE4, MYBPH, TMEM163, FOLH1, TGFBR1, ARHGAP36, ATP10B, PIWIL1, PLPPR5, GABRA6, LAMB3, PRSS1, CNTNAP2, GALNT7, IGSF1, KLK10, PLA2G10, CELF4, CST6, FRMPD4, CA2, HCN4, ANGPTL7, NAPSA, GOLGA7B, PLA2G12B, PCDHGC4, GGCT, KCP, ULBP1, IBSP, SLIT1, CST2, PLA2G2E, CD164L2, CC2D2B, STMN2, RAET1E, ESR1, CDH13, LCE1E, REN, GALE, CST5, MPZL2, TNFSF18, CRHR1, FCRLB, NHLH2, BRINP2, RNF183, GLDN, KLHL13, CBLN4, AKR1B15, HAPLN1, TMEM200A, RXRG, LOXL2, COMP, KCNN1, SSX1, PCDHA5, CD177

Column: pcbi.1005633.s012.xlsx-Table_S10-Unnamed_35
Caption: There are 82 stage III samples (Table 1), from which 82 sDNBs were identified (**S10 Table**)  The genes of sDNB of every sample in stage III for THCA.(XLSX)  Click here for additional data file
Genes (68): ARSL, FGFR3, CSF2, ETNK2, SPTBN2, ARHGAP36, KRT14, LGALS3, QSOX1, SOX11, ALDH3B1, OR4D10, GAD2, C2CD4A, CXCL17, TMEM59L, SPINK7, SLC35F1, MKX, ALDH4A1, NPTXR, LRRK2, KRT17, C8A, NRXN3, PDE1C, SRPX2, GALNT5, FAM20A, F2RL2, CSMD1, UPK2, MMP13, MET, SMTNL1, MGAT3, CRH, OLAH, SYT1, MSMB, SLC39A12, LPAR3, SLC12A5, CBLN1, CD1A, ACOT12, PLA2G10, TMT1B, EPYC, MAP7D2, MIA, ZNF705A, GABRA6, TINCR, AWAT2, HHATL, NT5C1A, SYT12, MCEMP1, LRG1, UNC5CL, CELF4, ALDH3B2, PSG4, ELFN2, HPSE2, HHIPL2, LCN6

Column: pcbi.1005633.s012.xlsx-Table_S10-Unnamed_36
Caption: There are 82 stage III samples (Table 1), from which 82 sDNBs were identified (**S10 Table**)  The genes of sDNB of every sample in stage III for THCA.(XLSX)  Click here for additional data file
Genes (68): IBSP, ISYNA1, TRHR, GRM4, MSMB, SRCIN1, TMPRSS4, CTXN1, PRSS3, GRIN3B, GABRA6, FABP1, CXCL14, TGFA, BEAN1, GLDN, PSG3, SLC18A2, HPSE2, UBE2QL1, GALNT7, MMEL1, SLC47A2, NXN, ASPHD1, IGFL1, DACH2, RAET1G, HELT, SULT4A1, RTL4, DRAXIN, KLK10, C4orf17, OR4D10, SOHLH1, CA12, ABTB2, HS3ST2, GOLT1A, SLCO1B3-SLCO1B7, NMU, NT5C1A, PODNL1, NGEF, SPINK7, NPY, CNGA3, AQP5, RDH5, CITED1, TRIM29, FRMPD4, REN, TMEM163, SPOCD1, INMT, SLIT1, ARSF, GLP1R, IGFL3, DMBT1, ZCCHC12, IL36RN, CEACAM8, MET, PTPRG, ADGRF4

Column: pcbi.1005633.s012.xlsx-Table_S10-Unnamed_37
Caption: There are 82 stage III samples (Table 1), from which 82 sDNBs were identified (**S10 Table**)  The genes of sDNB of every sample in stage III for THCA.(XLSX)  Click here for additional data file
Genes (65): OR4D10, GK2, HAPLN1, PLPP4, CHST6, AZU1, RBFOX1, DHDH, MMP13, PLEKHN1, SIGLEC6, ABCA4, HPSE2, ADORA1, ACMSD, IL36RN, MYBPH, RAB27B, ABCC11, KRT19, FOXI2, KLK10, H2AC25, SRCIN1, EVA1A, DMBX1, GRM4, CASTOR2, CC2D2B, FGFR3, MFAP2, CXCL17, FUT2, IGSF1, C8B, PLCD3, CA14, KCP, LPAR5, PLA2G10, CALML5, ALOX15B, KLK7, NLRP10, SERPINB7, TMEM278, CTXN1, CTRC, KRT6C, DGAT2, THRSP, TMEM184A, HOXD10, DLX4, GABRA6, APLN, PCSK1N, GALNT7, KLK5, SCEL, ENTPD8, OR5A1, PSG6, MUC4, IBSP

Column: pcbi.1005633.s012.xlsx-Table_S10-Unnamed_38
Caption: There are 82 stage III samples (Table 1), from which 82 sDNBs were identified (**S10 Table**)  The genes of sDNB of every sample in stage III for THCA.(XLSX)  Click here for additional data file
Genes (67): PLA2G12B, KRT75, CYP26A1, CLCA2, SPRR2D, GRIN1, KLK8, DAPL1, PLPP4, LPAR5, CPNE4, KRT16, KLK11, CELF4, TMEM79, CBLN1, RYR1, TRPM8, NXPH4, CD164L2, GRM5, EMILIN3, SLCO6A1, ADCY2, KLHDC8A, PLPPR3, CTAG2, PTCHD4, AGRP, AGR2, GABRA6, CXCL5, PSG6, NRXN3, KCNN4, FAXC, UNC5CL, KRT15, MUC21, TPTE2, RAET1E, TPD52L1, GRM4, LRRK2, PDE5A, LCN2, MPZL2, S100A5, SLIT1, DTX4, MUC4, KIAA0408, CDH4, SYT1, GABRB2, SPINT1, CD70, OLAH, RPH3A, NGB, GPR87, OR4D10, SYN1, NID1, TINCR, GAL, CBLN4

Column: pcbi.1005633.s012.xlsx-Table_S10-Unnamed_39
Caption: There are 82 stage III samples (Table 1), from which 82 sDNBs were identified (**S10 Table**)  The genes of sDNB of every sample in stage III for THCA.(XLSX)  Click here for additional data file
Genes (69): AMTN, TRHR, SFTPB, OR3A2, HPSE2, TENM1, KCP, KLK4, HOXD1, ATP10B, LRRK2, TMEM130, S100A7, CAMK2N1, PLA2G10, DIPK1C, MYBPHL, GRPR, DRAXIN, MIA2, CDH22, GAS2L2, TMEM92, RETN, LGALS7B, BIRC7, CFTR, WTIP, EGFL6, PIWIL1, RNF183, CHST6, CCND1, PLP1, CXCL17, GPR37, ELFN2, TRIM49, PSG4, IGFBP6, ITGA3, RNASE11, CTRC, SEZ6L2, DEFB1, TMT1B, KRT75, FAM178B, GDF15, GRM4, ARMCX3, FRMD5, GDNF, MISP, PXYLP1, ARHGDIG, HAPLN1, MCEMP1, TMEM79, PITX3, PIANP, IGSF1, C4orf17, FUT9, KRT15, PERP, PCDHA3, CRABP2, MACROD2

Column: pcbi.1005633.s012.xlsx-Table_S10-Unnamed_40
Caption: There are 82 stage III samples (Table 1), from which 82 sDNBs were identified (**S10 Table**)  The genes of sDNB of every sample in stage III for THCA.(XLSX)  Click here for additional data file
Genes (69): TRIM49, MAMLD1, SPINK1, NT5C1A, FOXL2, TNFSF18, ARHGAP36, IL37, LRRK2, NELL2, HEY1, ZPLD1, TMEM59L, RXRG, EPHX3, IL1RAP, FOXA3, PRSS3, IBSP, ALK, KLK9, LGALS3, TMEM79, GREB1, JPH3, EPS8, CYP4B1, OPCML, TRIM36, NPTXR, PIWIL1, CAPN8, UMOD, GJA3, FSTL4, CXCL17, LRATD1, CEACAM8, CAMK2N1, THRSP, CYP2W1, COMP, SMCO3, TMEM72, RASD2, HAPLN1, TINCR, MSMB, CTHRC1, MTMR11, LCN6, BMPER, HP, HMGA2, GRM4, DRAXIN, GRIK3, HPCAL4, CPNE4, DCHS2, SOX11, MTCL3, ECM1, GCKR, IL36RN, OR7A5, C4orf17, SH3GL3, IGFBP6

Column: pcbi.1005633.s012.xlsx-Table_S10-Unnamed_41
Caption: There are 82 stage III samples (Table 1), from which 82 sDNBs were identified (**S10 Table**)  The genes of sDNB of every sample in stage III for THCA.(XLSX)  Click here for additional data file
Genes (73): CTXN1, MKX, KRT16, CYP27C1, TSKU, NOX5, CORIN, CRABP2, COL11A1, APCDD1L, BRSK1, TBXT, RFLNA, APLP1, LY6D, BIRC7, RHOV, GCNT3, TAFA5, CYP2W1, SERPINB2, CD1A, LRRC66, PSG1, PLEKHS1, REN, KLHDC8A, CC2D2B, TH, TMT1B, S100A6, SFTPA1, TESC, NLRP10, TMEM215, CBLN4, CEACAM8, CRLF1, PNMT, GAPDHS, GBX2, KRT15, HOXD1, GDF6, ALDH3B2, PLA2G12B, MCEMP1, KCP, IAPP, SLC7A4, WIF1, LAD1, CHGB, C11orf86, CST5, PLA2G2E, SAGE1, RNF183, PSG6, GABRA6, LRP4, MUC21, FUT9, ADAMTS9, SLC18A2, PNPLA5, MYBPH, RASD2, SFTPB, NRK, IGSF1, MYF5, DCLK3

Column: pcbi.1005633.s012.xlsx-Table_S10-Unnamed_42
Caption: There are 82 stage III samples (Table 1), from which 82 sDNBs were identified (**S10 Table**)  The genes of sDNB of every sample in stage III for THCA.(XLSX)  Click here for additional data file
Genes (65): HCN4, SFTPA1, RDH5, CXCL17, ATP6V0A4, ORM2, ATP10B, CASTOR2, MXRA8, RASD2, TGFBI, MMP11, BRINP2, CEMIP, RXRG, TPD52L1, CATSPER1, CPB2, CARNS1, SLIT1, CDH11, RNF183, IBSP, KRT6B, NYAP2, CCL11, RYR1, LAMB3, TMEM44, ZCCHC12, PPBP, AGR2, DCLK3, FOXI2, PLEKHN1, TMT1B, CLU, MSMB, SLC39A12, SGK3, GABBR2, CLVS2, BNC1, PRAC1, KRT16, SRCIN1, TMEM100, MYBPHL, SPINK6, KRT79, FRMD5, CHGB, FUT3, AQP5, CHI3L1, CSH1, MTUS2, LAD1, GRM1, PRSS12, MGAT3, PSG1, HPCAL4, PLA2G10, SHISA6

Column: pcbi.1005633.s012.xlsx-Table_S10-Unnamed_43
Caption: There are 82 stage III samples (Table 1), from which 82 sDNBs were identified (**S10 Table**)  The genes of sDNB of every sample in stage III for THCA.(XLSX)  Click here for additional data file
Genes (65): DMP1, CBLN1, GALE, ACAN, GABBR2, GJB4, RXRG, PPP1R1C, ADGRF4, FSTL4, HOXD1, NELL2, C8B, SLC13A2, CAMK2N1, IFNA1, GABRD, SERINC2, LCN2, RTL4, ALK, TESC, BNC1, MRGPRX2, KLK11, FNDC4, TLCD3B, CST2, TENM1, GABRA6, CDSN, RASGRF1, GRM4, TMEM278, CD1A, LPAR5, TMT1B, PHYHIP, NXF3, PITX3, SHISA6, NUDT11, REN, LCN1, KRT19, BEAN1, PDE5A, SPP1, OCSTAMP, KRT75, TMEM40, FAM178B, SLC6A1, NGEF, PLEKHN1, CNIH3, MSMB, RBFOX1, PHOSPHO1, TYRO3, HOXA11, IGSF1, KCP, KRT37, RETN

Column: pcbi.1005633.s012.xlsx-Table_S10-Unnamed_44
Caption: There are 82 stage III samples (Table 1), from which 82 sDNBs were identified (**S10 Table**)  The genes of sDNB of every sample in stage III for THCA.(XLSX)  Click here for additional data file
Genes (64): TMC3, C1QL1, LCN6, HAPLN1, PLEKHN1, GRPR, CD164L2, EEF1A2, PLA2G12B, RASD2, TMEM132D, C2CD4A, ENTPD1, SLIT1, MSMB, DRGX, NPY, PLA2G10, RAB3B, ADAMTS9, PLPP4, TGFA, ARSF, REN, CDH8, DTX4, PDE5A, ETV4, ACBD7, DAW1, TAFA5, FAM25A, LCE1C, CHI3L1, PLPPR1, MTCL3, MMP7, CDH17, SERPINB5, GLDN, IGSF1, LAD1, COL11A1, RAB27B, TMEM100, TMT1B, MCEMP1, EVA1A, CRP, CRLF2, TESC, IFNE, ZNF560, THBS2, MPZL2, KRT27, SLC6A8, GALE, RETN, RTL4, ALDH3B2, MMP16, HEPHL1, TYRO3

Column: pcbi.1005633.s012.xlsx-Table_S10-Unnamed_45
Caption: There are 82 stage III samples (Table 1), from which 82 sDNBs were identified (**S10 Table**)  The genes of sDNB of every sample in stage III for THCA.(XLSX)  Click here for additional data file
Genes (66): FSTL4, SPOCD1, IGFBP6, COL13A1, PDZK1IP1, BCL2L1, RBFOX1, GABRG3, REN, CAMK2N1, ETV4, TGFA, RNF183, KLK11, KISS1, UNC5CL, SULT4A1, SCN1B, PHACTR3, ADGRG2, TNFSF4, PRRT4, PITX3, GABRA1, GOLT1A, EPS8, GFAP, NOD1, UBE2QL1, CDA, CXCL5, CST5, MC2R, CA7, PSG1, IBSP, OLAH, HOXC13, ADRA2C, FAM178B, AZU1, KLK10, PLA2G12B, TMEM100, TINCR, FAM25A, MKX, CDH6, GRM4, GRHL3, TMEM130, MYBPHL, C11orf86, COL11A1, CNGB1, CD1A, PCDHA6, NETO1, MANEAL, MMP11, RAET1G, IL22RA2, GABRA6, F7, PRSS1, KCNK16

Column: pcbi.1005633.s012.xlsx-Table_S10-Unnamed_46
Caption: There are 82 stage III samples (Table 1), from which 82 sDNBs were identified (**S10 Table**)  The genes of sDNB of every sample in stage III for THCA.(XLSX)  Click here for additional data file
Genes (65): SERPINB7, RAB27B, RXRG, KRT19, LCN6, RBPJ, REN, CPNE4, SUSD4, SFTPB, TPD52L1, KLK10, IBSP, KRT15, GRM4, NPBWR1, TMT1B, CYP2W1, HPCAL4, BRINP2, CSF2, CCL11, KLK11, INHBB, NT5C1A, CEACAM8, UNC5CL, CA7, SPRR2D, DHDH, TGFA, DMBX1, PGAM2, POSTN, GCKR, DMD, EVA1A, CDH4, CST2, HS3ST2, CITED1, CRYBG2, CLCA1, GDF3, UPK2, SOHLH1, STAC2, CHI3L1, PLCD3, SLC22A8, AGR2, FUT3, AKNAD1, RYR1, PLA2G12B, CCDC196, GALNT7, CYP4F11, GABRA6, ZCCHC12, DCHS2, IGFL1, ETV4, PRMT8, IGSF1

Column: pcbi.1005633.s012.xlsx-Table_S10-Unnamed_47
Caption: There are 82 stage III samples (Table 1), from which 82 sDNBs were identified (**S10 Table**)  The genes of sDNB of every sample in stage III for THCA.(XLSX)  Click here for additional data file
Genes (64): BRSK1, KLK10, HCN2, CELF4, CDH6, C11orf86, PASK, CFHR5, COL5A3, KCP, NT5C1A, CATSPER1, TYRO3, PLA2G2E, VGF, DRAXIN, TMT1B, LRATD1, PPP2R2C, GGCT, PTPRU, PSG6, C4orf17, PHACTR3, PRSS1, RYR1, TRIM29, SLC12A5, CMBL, APOA2, AMY1A, CAMK2N1, LCN2, CD109, THRSP, C2orf66, BCL2L1, ALK, IGSF1, IGFL1, PRMT8, C8B, SYT1, PLCD3, PLEKHN1, TMEM40, STRA6, ROS1, OPCML, NELL2, LRRK2, CTXN1, FRMD3, HOXD1, GAP43, LCN6, PDE5A, IFNE, IBSP, BIRC7, ETNK2, TMEM184A, DMD, CITED1

Column: pcbi.1005633.s012.xlsx-Table_S10-Unnamed_48
Caption: There are 82 stage III samples (Table 1), from which 82 sDNBs were identified (**S10 Table**)  The genes of sDNB of every sample in stage III for THCA.(XLSX)  Click here for additional data file
Genes (64): FUT9, LCE1E, PBX3, CRABP2, ATP12A, CSAG1, PRSS1, NPC2, IL37, GALNT7, PSD2, AQP12A, GDF6, SFTPB, PSG6, HCN4, MSMP, TMT1B, RETN, LURAP1L, SHISA6, TLL2, C11orf86, GRB7, ADORA1, SLC4A10, PORCN, COMP, TMEM98, KRT27, CRYBG2, CST6, ADTRP, ADGRF4, KRT15, IGSF1, HPCAL4, REN, FRMD3, SIGLEC15, GBX2, PDZK1IP1, TP63, PDCL2, AGR2, GRM5, CDH4, SH3TC2, MUC21, TINCR, SULT4A1, CNR1, NYAP2, SPON1, KIAA0408, STAC, PLEKHN1, GABBR2, STRA6, IL17RD, LCN2, SPOCK3, OR5A1, COL11A1

Column: pcbi.1005633.s012.xlsx-Table_S10-Unnamed_49
Caption: There are 82 stage III samples (Table 1), from which 82 sDNBs were identified (**S10 Table**)  The genes of sDNB of every sample in stage III for THCA.(XLSX)  Click here for additional data file
Genes (67): RNF17, MYH14, PRSS1, LGALS13, BNC1, KRTAP13-2, MMP1, C2CD4A, SNTN, PRR15, SERPINA1, TMEM163, ITGB4, NRIP1, NPAS1, ABCA12, IGFL1, CC2D2B, CCR3, NETO1, ABTB2, KRT6C, RASSF10, KLK6, MSMB, PCDH20, NMU, EPS8, IL36G, HAPLN1, CA12, GLDN, LRP4, SAA2, IL36RN, MMP10, IBSP, KLK10, FUT3, TAFA2, PLA2G12B, BIRC7, NECTIN4, STMN2, CRLF2, CBLN1, FRMPD2, GABRD, FRMD5, KCNQ3, MET, CTAG1B, THRSP, IGFL3, KLK8, NLRP10, CHI3L1, CXCL17, TTC9B, OR5A1, REN, JPH3, NGEF, PITX3, GALE, GRM4, CYP4Z1

Column: pcbi.1005633.s012.xlsx-Table_S10-Unnamed_50
Caption: There are 82 stage III samples (Table 1), from which 82 sDNBs were identified (**S10 Table**)  The genes of sDNB of every sample in stage III for THCA.(XLSX)  Click here for additional data file
Genes (64): MYBPH, KLK10, REN, EFNA2, KLK11, HOXC13, PYDC1, KRT15, EMILIN3, ROS1, SLIT1, MBOAT2, IQSEC3, PLA2G12B, CIMIP1, FUT9, GALE, DAB2IP, RAET1E, OPCML, JSRP1, CST1, CITED1, DTX4, KCP, DUSP9, TINCR, SFN, PSG1, COL10A1, MACROD2, CPNE4, VSTM1, LAD1, RNF175, SFTPA2, ZPLD1, PRR29, ENTPD1, AZU1, CATSPER1, CA10, CC2D2B, IBSP, IL37, LRATD1, CSF2, CCDC33, SPOCD1, SUSD4, NKAIN4, SYT1, TXLNB, TMEM79, PDE5A, LCE1B, TMEM184A, C11orf86, CDH15, COL25A1, MYBPHL, MYORG, RETN, SOHLH1

Column: pcbi.1005633.s012.xlsx-Table_S10-Unnamed_51
Caption: There are 82 stage III samples (Table 1), from which 82 sDNBs were identified (**S10 Table**)  The genes of sDNB of every sample in stage III for THCA.(XLSX)  Click here for additional data file
Genes (61): SLIT1, EPHA10, FRMD3, GABBR2, TENM1, FETUB, MUC21, KHDC1L, TMEM252, QSOX1, STAC, CXCL17, HCN4, RTL4, KRT15, RXRG, HAPLN1, CBLN1, MATN3, GDF15, WNT7A, ITGA3, CD164L2, SLC12A5, KLK8, PLXNA4, LCE1B, CTSC, GJB4, UBE2QL1, AK5, GLS2, TGFBR1, ITGB4, SPINK6, PCDH20, AGRP, FGB, GGCT, TRIM29, PRMT8, RNF183, RETN, GALNT5, ETV4, GALNTL6, MUC5B, CST5, PTCHD4, CYP26A1, ALDH3B2, KRT19, S100A4, DTX4, IFNA1, SLC5A2, CITED1, CLCA2, LRRC52, ZNF560, JPH3
